Paper: PMC8225772
Source: Rummagene, which extracts columns of genes from supplementary tables. Genes are given as human symbols even where the study used another organism, and not in the table's order.

Column: 13238_2020_Article_793.nxml--Mammalian_protein_recruited
Caption: the lysosomes in rat liver contain 39% PC (phosphatidylcholines), 14% PE (phosphatidylethanolamine), 5% PI, **2**  Direct membrane binding proteins in autophagyI/NULK1/2FIP200(RB1CC1)ATG13ATG14, (ATG14L, Barkor)BECN1VPS15(PIK3R4, p150)PIK3C3(VPS34)UVRAGWIPI2WIPI4ATG2AATG2BGRAMD1AVPS13AATG9ASAR1ABif1SNX18ATG3ATG5ATG16L1ATG4LC3 family proteins(LC3A, LC3B, LC3C, GABARAP, GABARAPL1, GABARAPL2)DFCP1CHMP6CHMP4BCHMP3CHMP2AVPS37ASTX17YKT6VAMP8STX7HOPS complex(VPS11, VPS16, VPS18, VPS33A, VPS39, VPS41)RAB2RAB7TECPR1αSNAP
Genes (23): ATG13, ATG16L1, ATG3, ATG5, ATG9A, BECN1, CHMP2A, CHMP3, CHMP4B, CHMP6, GRAMD1A, RAB2A, SAR1A, SNX18, STX17, STX7, TECPR1, UVRAG, VAMP8, VPS13A, VPS37A, YKT6, ZFYVE1
